Gene lists read by software from the paper's tables and supplementary files (Rummagene). Names were converted to human gene symbols, whatever the organism studied; row order is not kept.

Genes (16): GUSB, THRAP3, TRA2B, GAPDH, QRICH1, B2M, TUBA1A, DNAJC8, SF1, TARDBP, SRSF3, RNF10, ACTB, RPL13A, RHOA, YY1
Column: 12938_2021_963_MOESM6_ESM.xlsx-Table_S4-Table_S4_Gene_expression_stability_calculated_by_5_algorithms_in_all_BC_tissue_and_cell_strain_samples; 12938_2021_Article_963.nxml--Gene
Caption: using all 13 types of single or multiple-RG combinations are listed in Additional file **6**  Additional file 6: Table S4. Gene expression stability calculated by 5 algorithms in all BC tissue and cell line samples

Genes (20): ACTB, HIF1A, MAPK3, TRA2B, B2M, QRICH1, TARDBP, MAPK9, RHOA, TUBA1A, RPL13A, GAPDH, THRAP3, RNF10, YY1, SF1, DNAJC8, SRSF3, GUSB, FAAH
Column: 12938_2021_963_MOESM4_ESM.xlsx-Table_S2-Unnamed_1
Caption: technical replicates for all 16 RGs are shown in Fig. 2 and Additional file **4**  Additional file 4: Table S2. Primer sequences and amplicon information of candidate RGs and target genes for qRT-PCR

Paper: PMC8665499
